Source: Rummagene, which extracts columns of genes from supplementary tables. Genes are given as human symbols even where the study used another organism, and not in the table's order.

Genes (14): BTNL2 C5AR2 CD1E CD244 GPR84 HLA-DMB HMGB1 JCHAIN KIR2DL4 NMI NR1D1 PRKACB SMAD3 VAV1
Column: Data_Sheet_1.xlsx-S6-Unnamed_437
Caption: = 125 and GSE57495 (n = 63), were utilized as the external validation cohorts (**Supplementary Table S1**)  Click here for additional data file

Genes (13): ERAP1 HLA-DPA1 HMGB2 IKBKE IL33R KRAS LGMN PRKACG RAB4B RSAD2 SIT1 SMAD5 VAV2
Column: Data_Sheet_1.xlsx-S6-Unnamed_438
Caption: = 125 and GSE57495 (n = 63), were utilized as the external validation cohorts (**Supplementary Table S1**)  Click here for additional data file

Genes (14): DDX21 DLG5 EZR HLA-DPB1 HMGB3 INAVA KRT1 LRRC14 PIK3CD PSEN1 RAB24 RAET1G SMAD7 TNFRSF21
Column: Data_Sheet_1.xlsx-S6-Unnamed_439
Caption: = 125 and GSE57495 (n = 63), were utilized as the external validation cohorts (**Supplementary Table S1**)  Click here for additional data file

Genes (14): CD19 HLA-DQA1 HMOX1 MB MFHAS1 MUC13 PIK3CG PRKCB PUM1 SMPDL3B THEMIS TICAM2 TOLLIP WAS
Column: Data_Sheet_1.xlsx-S6-Unnamed_440
Caption: = 125 and GSE57495 (n = 63), were utilized as the external validation cohorts (**Supplementary Table S1**)  Click here for additional data file

Genes (13): APCS BPIFB1 CD22 CD46 HLA-DQA2 IL20RB LILRA5 MATR3 PRKCD PSMA1 RHOF TNRC6A WIPF1
Column: Data_Sheet_1.xlsx-S6-Unnamed_441
Caption: = 125 and GSE57495 (n = 63), were utilized as the external validation cohorts (**Supplementary Table S1**)  Click here for additional data file

Genes (13): APBB1IP CD14 CD28 DNAJB9 HLA-DQB1 HPX LAG3 LAT2 PRKCE PSMA2 PSMD6 SASH3 STK39
Column: Data_Sheet_1.xlsx-S6-Unnamed_442
Caption: = 125 and GSE57495 (n = 63), were utilized as the external validation cohorts (**Supplementary Table S1**)  Click here for additional data file

Genes (13): CD80 GLI2 GPR55 HLA-DQB2 HRAS LAMP1 MEF2C PAG1 POU2F2 PSMA3 SHLD2 TRIL YES1
Column: Data_Sheet_1.xlsx-S6-Unnamed_443
Caption: = 125 and GSE57495 (n = 63), were utilized as the external validation cohorts (**Supplementary Table S1**)  Click here for additional data file

Genes (13): CD86 GLI3 HLA-DRA HRG LBP MEIS1 PJA2 PRKCH PSMA4 RC3H2 SHLD2 SOCS6 ZAP70
Column: Data_Sheet_1.xlsx-S6-Unnamed_444
Caption: = 125 and GSE57495 (n = 63), were utilized as the external validation cohorts (**Supplementary Table S1**)  Click here for additional data file

Genes (14): BIRC2 BRK1 CACNA1F CD22 GNAS HLA-DRB1 IGL LCK MEIS2 NCR1 NR1H4 PPBP PSMA5 RC3H2
Column: Data_Sheet_1.xlsx-S6-Unnamed_445
Caption: = 125 and GSE57495 (n = 63), were utilized as the external validation cohorts (**Supplementary Table S1**)  Click here for additional data file

Genes (13): AIM2 BIRC3 CACNB3 CTSA GNRH1 HLA-DRB3 IGLL1 LCP2 MEOX1 PRKCQ PSMA6 SLIT2 TRPM4
Column: Data_Sheet_1.xlsx-S6-Unnamed_446
Caption: = 125 and GSE57495 (n = 63), were utilized as the external validation cohorts (**Supplementary Table S1**)  Click here for additional data file

Genes (13): ADIPOQ GP1BA HLA-DRB4 HSPA1A IKBKB IL27RA LAX1 MFNG MUC21 PPIA PRKDC PSMA7 PVRIG
Column: Data_Sheet_1.xlsx-S6-Unnamed_447
Caption: = 125 and GSE57495 (n = 63), were utilized as the external validation cohorts (**Supplementary Table S1**)  Click here for additional data file

Genes (13): ATG5 BAG6 CMTM6 ERBIN GPI HLA-DRB5 HSPA1B IL1RAP KITLG LGALS3 LIME1 LPXN PSMB1
Column: Data_Sheet_1.xlsx-S6-Unnamed_448
Caption: = 125 and GSE57495 (n = 63), were utilized as the external validation cohorts (**Supplementary Table S1**)  Click here for additional data file

Genes (13): ACP3 CD36 CD80 GPLD1 HLA-E IL12A LGALS9 MAPK1 MITF PSMB2 RNF125 VTCN1 XIAP
Column: Data_Sheet_1.xlsx-S6-Unnamed_449
Caption: = 125 and GSE57495 (n = 63), were utilized as the external validation cohorts (**Supplementary Table S1**)  Click here for additional data file

Genes (14): BTNL8 CD40 CD86 HLA-F HSP90AA1 IFNL2 IL12B LAMTOR1 LAMTOR2 LIMK1 MAPK3 MLF1 PSMB3 SUSD4
Column: Data_Sheet_1.xlsx-S6-Unnamed_450
Caption: = 125 and GSE57495 (n = 63), were utilized as the external validation cohorts (**Supplementary Table S1**)  Click here for additional data file

Genes (13): CALM1 CD40LG GRN HLA-G HSP90AB1 IFNL3 IL12RB1 IL27RA LTA MAP2K6 MLH1 PSMB4 RIF1
Column: Data_Sheet_1.xlsx-S6-Unnamed_451
Caption: = 125 and GSE57495 (n = 63), were utilized as the external validation cohorts (**Supplementary Table S1**)  Click here for additional data file

Genes (14): BPIFB3 CD47 HFE HSPD1 IFNL1 KMT2A LTF NR1D1 NR4A3 PGM2 PPP3CB PRNP PSMB5 RGCC
Column: Data_Sheet_1.xlsx-S6-Unnamed_452
Caption: = 125 and GSE57495 (n = 63), were utilized as the external validation cohorts (**Supplementary Table S1**)  Click here for additional data file

Genes (13): APOA1 BTNL2 CARTPT CPPED1 DBNL HLX IL18 LYN MMP9 PRF1 PSMB6 SOCS5 ZC3H12A
Column: Data_Sheet_1.xlsx-S6-Unnamed_453
Caption: = 125 and GSE57495 (n = 63), were utilized as the external validation cohorts (**Supplementary Table S1**)  Click here for additional data file

Genes (14): ABR APOA2 AQP4 CCDC88B CD276 CD47 CD59 DUSP22 HMGB1 MMP14 OTUB1 PI4K2A PROS1 SH2D1A
Column: Data_Sheet_1.xlsx-S6-Unnamed_454
Caption: = 125 and GSE57495 (n = 63), were utilized as the external validation cohorts (**Supplementary Table S1**)  Click here for additional data file

Genes (13): ANPEP APOB CTR9 CXCR3 HMGB2 INS LGMN MOV10 PLA2G6 PRCP PRKCB PSMB7 PUM1
Column: Data_Sheet_1.xlsx-S6-Unnamed_455
Caption: = 125 and GSE57495 (n = 63), were utilized as the external validation cohorts (**Supplementary Table S1**)  Click here for additional data file

Genes (13): CD74 HMGB3 ICAM1 IRAK1 MASP1 MPL MUC19 PRAM1 PRG2 PRKCD PSMB8 SETD2 SOCS5
Column: Data_Sheet_1.xlsx-S6-Unnamed_456
Caption: = 125 and GSE57495 (n = 63), were utilized as the external validation cohorts (**Supplementary Table S1**)  Click here for additional data file

Genes (12): CD59 CD81 COMMD9 DOCK10 HMOX1 IRAK2 NLRP10 PAG1 PSEN1 PSMB9 RHEX SLA2
Column: Data_Sheet_1.xlsx-S6-Unnamed_457
Caption: = 125 and GSE57495 (n = 63), were utilized as the external validation cohorts (**Supplementary Table S1**)  Click here for additional data file

Genes (12): CARD11 CD68 CDC50A CLEC4D GAB2 HOXA5 IRF1 MUC13 NRARP PKN1 PSMB10 PYCARD
Column: Data_Sheet_1.xlsx-S6-Unnamed_458
Caption: = 125 and GSE57495 (n = 63), were utilized as the external validation cohorts (**Supplementary Table S1**)  Click here for additional data file

Genes (12): APCS CUL1 IRF2 LRRC14 MSH2 PRKCD PRKCQ PSMA1 PSMC1 RAB7B TBK1 TRIL
Column: Data_Sheet_1.xlsx-S6-Unnamed_459
Caption: = 125 and GSE57495 (n = 63), were utilized as the external validation cohorts (**Supplementary Table S1**)  Click here for additional data file

Genes (12): CD74 CXCL1 HPX ICAM2 IRF3 MT1G NFKBID PRKCE PRKCZ PSMA2 PSMC2 THOC1
Column: Data_Sheet_1.xlsx-S6-Unnamed_460
Caption: = 125 and GSE57495 (n = 63), were utilized as the external validation cohorts (**Supplementary Table S1**)  Click here for additional data file

Genes (11): B2M CAND1 GSN HRAS ICAM3 IKBKG IRF4 MYB PSMA3 PSMC3 RIPOR2
Column: Data_Sheet_1.xlsx-S6-Unnamed_461
Caption: = 125 and GSE57495 (n = 63), were utilized as the external validation cohorts (**Supplementary Table S1**)  Click here for additional data file

Genes (12): ARRB2 GSTP1 HRG ICAM4 IFNK IRF5 ITFG2 MAFB MYC PSMA4 PSMC4 RUNX1
Column: Data_Sheet_1.xlsx-S6-Unnamed_462
Caption: = 125 and GSE57495 (n = 63), were utilized as the external validation cohorts (**Supplementary Table S1**)  Click here for additional data file

Genes (12): ACTR10 CLEC4G DUSP22 IRF6 MBL2 MSH6 MYH9 PRMT1 PSMA5 PSMC5 SKAP1 THOC1
Column: Data_Sheet_1.xlsx-S6-Unnamed_463
Caption: = 125 and GSE57495 (n = 63), were utilized as the external validation cohorts (**Supplementary Table S1**)  Click here for additional data file

Genes (11): CBFB CD46 CNOT7 HES1 IRF7 MYO1E OTUD7B PRKCZ PSMA6 PSMC6 STING1
Column: Data_Sheet_1.xlsx-S6-Unnamed_464
Caption: = 125 and GSE57495 (n = 63), were utilized as the external validation cohorts (**Supplementary Table S1**)  Click here for additional data file

Genes (12): ANGPT1 BIRC2 GUSB ISG20 MAPK1 MCOLN1 MEF2C NBN PSMA7 PSMD1 RIPK2 TREML1
Column: Data_Sheet_1.xlsx-S6-Unnamed_465
Caption: = 125 and GSE57495 (n = 63), were utilized as the external validation cohorts (**Supplementary Table S1**)  Click here for additional data file

Genes (11): ATM BIRC3 CD300E DNAJC3 EIF2B4 GPR17 GYG1 ITGAM MAP3K1 PSMB1 PSMD2
Column: Data_Sheet_1.xlsx-S6-Unnamed_466
Caption: = 125 and GSE57495 (n = 63), were utilized as the external validation cohorts (**Supplementary Table S1**)  Click here for additional data file

Genes (11): AICDA CFI DPP7 EIF2B3 HSPA1A ITGB2 MICB NF1 PRSS2 PSMB2 PSMD3
Column: Data_Sheet_1.xlsx-S6-Unnamed_467
Caption: = 125 and GSE57495 (n = 63), were utilized as the external validation cohorts (**Supplementary Table S1**)  Click here for additional data file

Genes (12): EIF2B2 HSPA1B IFI16 JAK1 LOC102724971 MIF NFATC2 NOP53 PRSS3 PSMB3 PSMD4 PTPN6
Column: Data_Sheet_1.xlsx-S6-Unnamed_468
Caption: = 125 and GSE57495 (n = 63), were utilized as the external validation cohorts (**Supplementary Table S1**)  Click here for additional data file

Genes (12): ACAA1 EIF2B5 IFNA2 JAK2 MILR1 MLH1 NFE2 PRTN3 PSMB4 PSMD5 SLAMF7 XIAP
Column: Data_Sheet_1.xlsx-S6-Unnamed_469
Caption: = 125 and GSE57495 (n = 63), were utilized as the external validation cohorts (**Supplementary Table S1**)  Click here for additional data file

Genes (11): AZU1 BCL10 HMHB1 HSP90AA1 IFNAR2 JAK3 MMP12 NFE2L1 PGLYRP4 PSMB5 TBX21
Column: Data_Sheet_1.xlsx-S6-Unnamed_470
Caption: = 125 and GSE57495 (n = 63), were utilized as the external validation cohorts (**Supplementary Table S1**)  Click here for additional data file

Genes (11): GZMB HSP90AB1 IFNB1 MNDA NFE2L2 PSAP PSMB6 PSMD7 PTPRC RAB29 TRIM23
Column: Data_Sheet_1.xlsx-S6-Unnamed_471
Caption: = 125 and GSE57495 (n = 63), were utilized as the external validation cohorts (**Supplementary Table S1**)  Click here for additional data file

Genes (12): BTRC DUSP22 GPR18 GZMM HSPD1 IRGM MOG NFKB2 PSEN1 PSMD8 PVR USP17L2
Column: Data_Sheet_1.xlsx-S6-Unnamed_472
Caption: = 125 and GSE57495 (n = 63), were utilized as the external validation cohorts (**Supplementary Table S1**)  Click here for additional data file

Genes (11): ANXA1 APOB EIF2AK4 IFNG KIF5B NECTIN2 NFKBIA PSMB7 RTN4 SUCNR1 WASL
Column: Data_Sheet_1.xlsx-S6-Unnamed_473
Caption: = 125 and GSE57495 (n = 63), were utilized as the external validation cohorts (**Supplementary Table S1**)  Click here for additional data file

Genes (12): ANXA2 B2M ICAM1 IFNGR1 KIR2DL4 KLHL6 MSH2 NME1 PSMB8 PSMD9 RAB27A TMEM102
Column: Data_Sheet_1.xlsx-S6-Unnamed_474
Caption: = 125 and GSE57495 (n = 63), were utilized as the external validation cohorts (**Supplementary Table S1**)  Click here for additional data file

Genes (11): CD3D HBB IFNGR2 KIR2DS1 MUC1 NLRP10 NME2 PSMB9 PSMD10 RAG1 RETN
Column: Data_Sheet_1.xlsx-S6-Unnamed_475
Caption: = 125 and GSE57495 (n = 63), were utilized as the external validation cohorts (**Supplementary Table S1**)  Click here for additional data file

Genes (11): APOE CD3E CLEC4D CNOT4 HCK KIR2DS4 MUC2 PELI1 PSMA2 PSMB10 RELB
Column: Data_Sheet_1.xlsx-S6-Unnamed_476
Caption: = 125 and GSE57495 (n = 63), were utilized as the external validation cohorts (**Supplementary Table S1**)  Click here for additional data file

Genes (10): ANXA3 CD3G IFNK KIR2DS5 MUC3A NOTCH1 PSMC1 PSMD11 RAB7B TRIM27
Column: Data_Sheet_1.xlsx-S6-Unnamed_477
Caption: = 125 and GSE57495 (n = 63), were utilized as the external validation cohorts (**Supplementary Table S1**)  Click here for additional data file

Genes (10): BCL3 CD247 ICAM2 KIR3DL1 MUC4 NCKAP1L NOTCH2 PSMA5 PSMC2 PSMD12
Column: Data_Sheet_1.xlsx-S6-Unnamed_478
Caption: = 125 and GSE57495 (n = 63), were utilized as the external validation cohorts (**Supplementary Table S1**)  Click here for additional data file

Genes (10): BCL6 CD4 HCAR2 HEXB KCMF1 KIR3DS1 MUC5AC NOTCH4 PSMC3 SLC39A10
Column: Data_Sheet_1.xlsx-S6-Unnamed_479
Caption: = 125 and GSE57495 (n = 63), were utilized as the external validation cohorts (**Supplementary Table S1**)  Click here for additional data file

Genes (10): CFH ICAM3 KLRC2 MUC6 PNP PSMB1 PSMC4 PSMD13 RPS6KA5 TNFRSF17
Column: Data_Sheet_1.xlsx-S6-Unnamed_480
Caption: = 125 and GSE57495 (n = 63), were utilized as the external validation cohorts (**Supplementary Table S1**)  Click here for additional data file

Genes (11): CD19 HFE ID2 KLRD1 MUC7 PSMC5 PSME1 RORA SIGLEC15 SLC11A2 TCIM
Column: Data_Sheet_1.xlsx-S6-Unnamed_481
Caption: = 125 and GSE57495 (n = 63), were utilized as the external validation cohorts (**Supplementary Table S1**)  Click here for additional data file

Genes (11): ARG1 CD22 CFHR1 HMSD MYB NTRK1 PSMB7 PSMC6 PSME2 RORC STING1
Column: Data_Sheet_1.xlsx-S6-Unnamed_482
Caption: = 125 and GSE57495 (n = 63), were utilized as the external validation cohorts (**Supplementary Table S1**)  Click here for additional data file

Genes (9): ARG2 ATXN1L CFHR2 CLEC6A MYD88 NIT2 PSMD1 ROR2 SCART1
Column: Data_Sheet_1.xlsx-S6-Unnamed_483
Caption: = 125 and GSE57495 (n = 63), were utilized as the external validation cohorts (**Supplementary Table S1**)  Click here for additional data file

Genes (11): ADGRE2 CD28 CEACAM1 CFI CXCL17 KRAS MYH2 PAFAH1B1 PSMC2 PSMD2 S100A14
Column: Data_Sheet_1.xlsx-S6-Unnamed_484
Caption: = 125 and GSE57495 (n = 63), were utilized as the external validation cohorts (**Supplementary Table S1**)  Click here for additional data file

Genes (9): CCL19 GRAP2 HK1 IFI16 IL20 KRT1 MYO1C PSMC3 PSMD3
Column: Data_Sheet_1.xlsx-S6-Unnamed_485
Caption: = 125 and GSE57495 (n = 63), were utilized as the external validation cohorts (**Supplementary Table S1**)  Click here for additional data file

Genes (10): HK3 IFNB1 KRT16 MUC16 MYO10 PAX1 PSMD4 PTK2 VPS35L XCL1
Column: Data_Sheet_1.xlsx-S6-Unnamed_486
Caption: = 125 and GSE57495 (n = 63), were utilized as the external validation cohorts (**Supplementary Table S1**)  Click here for additional data file

Genes (11): CLEC2A HLA-A IRGM LPXN NCK1 PBX1 PRDM1 PSMD1 PSMD5 RAET1G WDFY1
Column: Data_Sheet_1.xlsx-S6-Unnamed_487
Caption: = 125 and GSE57495 (n = 63), were utilized as the external validation cohorts (**Supplementary Table S1**)  Click here for additional data file

Genes (11): CLEC12B FOXP3 HLA-B IFNG MYO1G NFATC2 PGLYRP4 PSMD2 PTPN2 THEMIS2 TICAM2
Column: Data_Sheet_1.xlsx-S6-Unnamed_488
Caption: = 125 and GSE57495 (n = 63), were utilized as the external validation cohorts (**Supplementary Table S1**)  Click here for additional data file

Genes (10): EXOSC3 HLA-C IGF1 NFKB1 PSMD3 PSMD7 PSMF1 PTPN6 SAMSN1 TAFA3
Column: Data_Sheet_1.xlsx-S6-Unnamed_489
Caption: = 125 and GSE57495 (n = 63), were utilized as the external validation cohorts (**Supplementary Table S1**)  Click here for additional data file

Genes (10): CD38 ERAP2 FERRY3 HLA-DMB IGF2 LAG3 NFKBIA PSMD8 PTPRC ZBTB7B
Column: Data_Sheet_1.xlsx-S6-Unnamed_490
Caption: = 125 and GSE57495 (n = 63), were utilized as the external validation cohorts (**Supplementary Table S1**)  Click here for additional data file

Genes (10): BCAR1 HLA-DQB1 IGFBP2 LAMP1 NFKBIL1 PGLYRP4 PTPRJ RTN4 SBDS SEMA4A
Column: Data_Sheet_1.xlsx-S6-Unnamed_491
Caption: = 125 and GSE57495 (n = 63), were utilized as the external validation cohorts (**Supplementary Table S1**)  Click here for additional data file

Genes (10): CD177 CD40 HLA-E IGL LBP LEF1 NFKBIZ NONO PSMD9 PTPRS
Column: Data_Sheet_1.xlsx-S6-Unnamed_492
Caption: = 125 and GSE57495 (n = 63), were utilized as the external validation cohorts (**Supplementary Table S1**)  Click here for additional data file

Genes (10): ACP6 BAX CD47 DCLRE1C HLA-F IGLL1 LCN2 NPPA PSMD10 PSMD7
Column: Data_Sheet_1.xlsx-S6-Unnamed_493
Caption: = 125 and GSE57495 (n = 63), were utilized as the external validation cohorts (**Supplementary Table S1**)  Click here for additional data file

Genes (10): CD79A CLDN18 HLA-G IKBKB MUC21 NECTIN2 NRAS PELI1 SLAMF1 SLC44A2
Column: Data_Sheet_1.xlsx-S6-Unnamed_494
Caption: = 125 and GSE57495 (n = 63), were utilized as the external validation cohorts (**Supplementary Table S1**)  Click here for additional data file

Genes (9): CACTIN CD79B GLRX5 HFE IL1B LEP P2RX7 PSMD11 SLC11A1
Column: Data_Sheet_1.xlsx-S6-Unnamed_495
Caption: = 125 and GSE57495 (n = 63), were utilized as the external validation cohorts (**Supplementary Table S1**)  Click here for additional data file

Genes (9): BMX CLEC1B HLX IL1R1 LGALS3 PAK1 PSMD12 RAC1 TESPA1
Column: Data_Sheet_1.xlsx-S6-Unnamed_496
Caption: = 125 and GSE57495 (n = 63), were utilized as the external validation cohorts (**Supplementary Table S1**)  Click here for additional data file

Genes (10): AHSP ELMO1 HMGB1 IL2 LGALS9 PAK2 PSMD13 RAF1 SLC39A10 SPN
Column: Data_Sheet_1.xlsx-S6-Unnamed_497
Caption: = 125 and GSE57495 (n = 63), were utilized as the external validation cohorts (**Supplementary Table S1**)  Click here for additional data file

Genes (10): GAB2 HMOX1 IL2RA PAK3 PDCD1 PSMD13 PTAFR RAP1A SIGLEC16 STAT3
Column: Data_Sheet_1.xlsx-S6-Unnamed_498
Caption: = 125 and GSE57495 (n = 63), were utilized as the external validation cohorts (**Supplementary Table S1**)  Click here for additional data file

Genes (10): DEFB132 HMOX2 IL4 PAWR PDCD2 PLEKHA1 PSMD6 PSME1 PTGER4 STAT6
Column: Data_Sheet_1.xlsx-S6-Unnamed_499
Caption: = 125 and GSE57495 (n = 63), were utilized as the external validation cohorts (**Supplementary Table S1**)  Click here for additional data file

Genes (9): AICDA APAF1 BCL2 CDC42 IL4R PAX5 PSME2 SUPT6H ZBTB7A
Column: Data_Sheet_1.xlsx-S6-Unnamed_500
Caption: = 125 and GSE57495 (n = 63), were utilized as the external validation cohorts (**Supplementary Table S1**)  Click here for additional data file

Genes (9): APP HP IL6 LRRC7 LTF RELA SYK TRAT1 YTHDF2
Column: Data_Sheet_1.xlsx-S6-Unnamed_501
Caption: = 125 and GSE57495 (n = 63), were utilized as the external validation cohorts (**Supplementary Table S1**)  Click here for additional data file

Genes (9): ADAM17 APCS CLEC4A IL6R LY9 QSOX1 RELB S100A14 TMEM14C
Column: Data_Sheet_1.xlsx-S6-Unnamed_502
Caption: = 125 and GSE57495 (n = 63), were utilized as the external validation cohorts (**Supplementary Table S1**)  Click here for additional data file

Genes (9): ACTB CD180 FOXP3 HPRT1 IL6ST MAP3K7 PDE1B PTPN6 RAET1G
Column: Data_Sheet_1.xlsx-S6-Unnamed_503
Caption: = 125 and GSE57495 (n = 63), were utilized as the external validation cohorts (**Supplementary Table S1**)  Click here for additional data file

Genes (10): AIRE DLL1 EXOSC3 IL7R LYN PDGFRA RAP2C RPS3 TAP1 TICAM2
Column: Data_Sheet_1.xlsx-S6-Unnamed_504
Caption: = 125 and GSE57495 (n = 63), were utilized as the external validation cohorts (**Supplementary Table S1**)  Click here for additional data file

Genes (9): GPER1 HPX IL10 IL23A IRAK4 PTPRB RPS6KA3 SH2D1A TAP2
Column: Data_Sheet_1.xlsx-S6-Unnamed_505
Caption: = 125 and GSE57495 (n = 63), were utilized as the external validation cohorts (**Supplementary Table S1**)  Click here for additional data file

Genes (8): BTK C1RL IL12A PDGFRB PTK2 PTPRC RAB37 RPS27A
Column: Data_Sheet_1.xlsx-S6-Unnamed_506
Caption: = 125 and GSE57495 (n = 63), were utilized as the external validation cohorts (**Supplementary Table S1**)  Click here for additional data file

Genes (8): APEH GPR32 IL12B KLF13 MAVS PTPRJ S100A1 TLR7
Column: Data_Sheet_1.xlsx-S6-Unnamed_507
Caption: = 125 and GSE57495 (n = 63), were utilized as the external validation cohorts (**Supplementary Table S1**)  Click here for additional data file

Genes (8): BIRC2 IGL IL12RB1 PTPRN2 S100A8 SIX4 TLR8 WDFY1
Column: Data_Sheet_1.xlsx-S6-Unnamed_508
Caption: = 125 and GSE57495 (n = 63), were utilized as the external validation cohorts (**Supplementary Table S1**)  Click here for additional data file

Genes (9): BIRC3 COL20A1 GPR33 IGLL1 IL13 PF4 PTX3 S100A9 SPG21
Column: Data_Sheet_1.xlsx-S6-Unnamed_509
Caption: = 125 and GSE57495 (n = 63), were utilized as the external validation cohorts (**Supplementary Table S1**)  Click here for additional data file

Genes (9): CEACAM1 HSPA1A IHH IL13RA2 PDE4B PGM3 PTPN2 PYGB TEC
Column: Data_Sheet_1.xlsx-S6-Unnamed_510
Caption: = 125 and GSE57495 (n = 63), were utilized as the external validation cohorts (**Supplementary Table S1**)  Click here for additional data file

Genes (11): ARRB2 GPATCH3 HSPA1B IKBKB IL15 PIK3CD PTPN6 PYGL SCARA3 TFE3 TREML4
Column: Data_Sheet_1.xlsx-S6-Unnamed_511
Caption: = 125 and GSE57495 (n = 63), were utilized as the external validation cohorts (**Supplementary Table S1**)  Click here for additional data file

Genes (10): CCL3L3 ELMO2 HSPA6 IL18 IL1B PDE4D PIK3R1 PTPRC TFRC TRAPPC1
Column: Data_Sheet_1.xlsx-S6-Unnamed_512
Caption: = 125 and GSE57495 (n = 63), were utilized as the external validation cohorts (**Supplementary Table S1**)  Click here for additional data file

Genes (10): HSPA8 IDO1 IL1R1 MBL2 NCKIPSD PIP4K2A PTPRJ RAB3A SEC14L1 TGFB1
Column: Data_Sheet_1.xlsx-S6-Unnamed_513
Caption: = 125 and GSE57495 (n = 63), were utilized as the external validation cohorts (**Supplementary Table S1**)  Click here for additional data file

Genes (9): BLK C1QBP CD46 HSP90AA1 IL2 IL23A INS PITX2 PTPRS
Column: Data_Sheet_1.xlsx-S6-Unnamed_514
Caption: = 125 and GSE57495 (n = 63), were utilized as the external validation cohorts (**Supplementary Table S1**)  Click here for additional data file

Genes (11): ATP11C BAX CYRIB HSP90AB1 IL2RA INPP5D MEFV MYO1G PKNOX1 RAB6A TLR4
Column: Data_Sheet_1.xlsx-S6-Unnamed_515
Caption: = 125 and GSE57495 (n = 63), were utilized as the external validation cohorts (**Supplementary Table S1**)  Click here for additional data file

Genes (11): HSPD1 IL17D IL4 IRAK1 MAP3K1 NECTIN2 NLRP2B NOD2 PDPK1 RAB27A SERPING1
Column: Data_Sheet_1.xlsx-S6-Unnamed_516
Caption: = 125 and GSE57495 (n = 63), were utilized as the external validation cohorts (**Supplementary Table S1**)  Click here for additional data file

Genes (11): APOA1 C1QA FFAR3 GPRC5B IFIH1 IL4R IRAK2 MAP3K5 NLRC4 PLCG2 RAB5C
Column: Data_Sheet_1.xlsx-S6-Unnamed_517
Caption: = 125 and GSE57495 (n = 63), were utilized as the external validation cohorts (**Supplementary Table S1**)  Click here for additional data file

Genes (10): APOA2 CACTIN CFP CIITA IL5 IRF1 MAP2K4 PLEK RAC1 TNF
Column: Data_Sheet_1.xlsx-S6-Unnamed_518
Caption: = 125 and GSE57495 (n = 63), were utilized as the external validation cohorts (**Supplementary Table S1**)  Click here for additional data file

Genes (10): ATP6AP1 CARD9 ICAM1 IL6 IRF3 MICB PGC RAC1 RAC2 TNFAIP3
Column: Data_Sheet_1.xlsx-S6-Unnamed_519
Caption: = 125 and GSE57495 (n = 63), were utilized as the external validation cohorts (**Supplementary Table S1**)  Click here for additional data file

Genes (11): C1QB FFAR2 IL6R IRF4 MID1 NFKBIZ NLRP9 PHB1 PML RAF1 RAP1A
Column: Data_Sheet_1.xlsx-S6-Unnamed_520
Caption: = 125 and GSE57495 (n = 63), were utilized as the external validation cohorts (**Supplementary Table S1**)  Click here for additional data file

Genes (9): CLEC4D IL6ST IRF7 MIF PIK3C3 RAP1A RAP1B SFTPD TNFRSF1B
Column: Data_Sheet_1.xlsx-S6-Unnamed_521
Caption: = 125 and GSE57495 (n = 63), were utilized as the external validation cohorts (**Supplementary Table S1**)  Click here for additional data file

Genes (11): ATP7A C1QC GPS2 IFNE IL7 ITGA4 MMP12 PIK3CA PLEKHA1 RAP2B WIPF3
Column: Data_Sheet_1.xlsx-S6-Unnamed_522
Caption: = 125 and GSE57495 (n = 63), were utilized as the external validation cohorts (**Supplementary Table S1**)  Click here for additional data file

Genes (10): APOBEC1 BCL2 C1R CLEC7A IL7R ITGAL MNDA NCOR2 PIK3CB RARA
Column: Data_Sheet_1.xlsx-S6-Unnamed_523
Caption: = 125 and GSE57495 (n = 63), were utilized as the external validation cohorts (**Supplementary Table S1**)  Click here for additional data file

Genes (10): CLEC4G CXCL8 GPX1 ITGAM MRC1 PIK3CD RELA RELB SHC1 TP53BP1
Column: Data_Sheet_1.xlsx-S6-Unnamed_524
Caption: = 125 and GSE57495 (n = 63), were utilized as the external validation cohorts (**Supplementary Table S1**)  Click here for additional data file

Genes (10): BCL3 C1S CXCR2 ITGB1 PIK3R1 PMS2 RELB SKP1 STING1 TARM1
Column: Data_Sheet_1.xlsx-S6-Unnamed_525
Caption: = 125 and GSE57495 (n = 63), were utilized as the external validation cohorts (**Supplementary Table S1**)  Click here for additional data file

Genes (10): ACTB C2 CITED1 IDH1 IL10 ITGB2 PIK3R2 RNASE2 TLR9 WNK1
Column: Data_Sheet_1.xlsx-S6-Unnamed_526
Caption: = 125 and GSE57495 (n = 63), were utilized as the external validation cohorts (**Supplementary Table S1**)  Click here for additional data file

Genes (10): ASS1 C3 CFI IL12A ITGB7 PLA2G1B RNASE3 RPS3 SFTPA1 TREM2
Column: Data_Sheet_1.xlsx-S6-Unnamed_527
Caption: = 125 and GSE57495 (n = 63), were utilized as the external validation cohorts (**Supplementary Table S1**)  Click here for additional data file

Genes (10): BCL6 BMX IFI16 IL12B ITK MST1R POLB RPS6KA3 TRAF2 UBASH3A
Column: Data_Sheet_1.xlsx-S6-Unnamed_528
Caption: = 125 and GSE57495 (n = 63), were utilized as the external validation cohorts (**Supplementary Table S1**)  Click here for additional data file

Genes (10): IFI27 IL12RB1 JAK1 MT2A PLCG1 ROCK1 RPS27A SOS1 TRAF6 WNT4
Column: Data_Sheet_1.xlsx-S6-Unnamed_529
Caption: = 125 and GSE57495 (n = 63), were utilized as the external validation cohorts (**Supplementary Table S1**)  Click here for additional data file

Genes (10): C4A IFIT2 IL13 JAK2 MUC1 PLCG2 RORA S100A1 SASH3 SRC
Column: Data_Sheet_1.xlsx-S6-Unnamed_530
Caption: = 125 and GSE57495 (n = 63), were utilized as the external validation cohorts (**Supplementary Table S1**)  Click here for additional data file

Genes (10): ANLN BRAF C4B IFIT1 IL13RA2 JAK3 MUC2 PLD2 RORC S100A8
Column: Data_Sheet_1.xlsx-S6-Unnamed_531
Caption: = 125 and GSE57495 (n = 63), were utilized as the external validation cohorts (**Supplementary Table S1**)  Click here for additional data file

Genes (10): AQP3 BCR C4BPA IFIT3 JUN MUC3A PLSCR1 POU1F1 S100A9 STK11
Column: Data_Sheet_1.xlsx-S6-Unnamed_532
Caption: = 125 and GSE57495 (n = 63), were utilized as the external validation cohorts (**Supplementary Table S1**)  Click here for additional data file

Genes (10): CFB IFNA1 IL15 KARS1 MUC4 RBM47 S100A7 SYK TLR9 TSC1
Column: Data_Sheet_1.xlsx-S6-Unnamed_533
Caption: = 125 and GSE57495 (n = 63), were utilized as the external validation cohorts (**Supplementary Table S1**)  Click here for additional data file

Genes (10): C4BPB CEACAM1 IFNA2 IL17A MAP3K7 MUC5AC NCR3LG1 PUS7 S100A8 SASH3
Column: Data_Sheet_1.xlsx-S6-Unnamed_534
Caption: = 125 and GSE57495 (n = 63), were utilized as the external validation cohorts (**Supplementary Table S1**)  Click here for additional data file

Genes (10): BTK GFUS GPATCH3 IFNA4 IL18 MUC6 POU2F2 S100A9 SHLD2 USP17L2
Column: Data_Sheet_1.xlsx-S6-Unnamed_535
Caption: = 125 and GSE57495 (n = 63), were utilized as the external validation cohorts (**Supplementary Table S1**)  Click here for additional data file

Genes (10): BTN1A1 C5 ELMO2 IDO1 IFNA5 KCNN4 MUC7 RC3H2 S100A11 SHLD2
Column: Data_Sheet_1.xlsx-S6-Unnamed_536
Caption: = 125 and GSE57495 (n = 63), were utilized as the external validation cohorts (**Supplementary Table S1**)  Click here for additional data file

Genes (10): C6 IFNA6 INHBA KIR2DL1 MED1 MX1 RC3H2 S100A12 SEC14L1 TEC
Column: Data_Sheet_1.xlsx-S6-Unnamed_537
Caption: = 125 and GSE57495 (n = 63), were utilized as the external validation cohorts (**Supplementary Table S1**)  Click here for additional data file

Genes (9): BLK CXCL10 DLL4 IFNA7 KIR2DL2 MX2 S100A13 THY1 TNFSF4
Column: Data_Sheet_1.xlsx-S6-Unnamed_538
Caption: = 125 and GSE57495 (n = 63), were utilized as the external validation cohorts (**Supplementary Table S1**)  Click here for additional data file

Genes (10): C1QBP CCR2 IFNA8 INPP5D KIR2DL3 MYD88 MYO1G OTUD4 POU4F1 S100P
Column: Data_Sheet_1.xlsx-S6-Unnamed_539
Caption: = 125 and GSE57495 (n = 63), were utilized as the external validation cohorts (**Supplementary Table S1**)  Click here for additional data file

Genes (10): IFNA10 IRAK1 KIR2DL4 LIME1 MYO1C NOD2 POU4F2 SERPINB3 TLR1 TXK
Column: Data_Sheet_1.xlsx-S6-Unnamed_540
Caption: = 125 and GSE57495 (n = 63), were utilized as the external validation cohorts (**Supplementary Table S1**)  Click here for additional data file

Genes (11): C7 CEACAM1 GRB2 IFIH1 IFNA13 IRAK2 KIR2DS1 NAIP PAF1 RNF125 TLR2
Column: Data_Sheet_1.xlsx-S6-Unnamed_541
Caption: = 125 and GSE57495 (n = 63), were utilized as the external validation cohorts (**Supplementary Table S1**)  Click here for additional data file

Paper: PMC7545319 (part 6 of 10)
